Paper: PMC11135835
Gene lists read by software from the paper's tables and supplementary files (Rummagene). Names were converted to human gene symbols, whatever the organism studied; row order is not kept.

Column: KRNB_21_2346688.nxml-Table_1-Gene_name
Genes (14): ELAVL1, HNRNPA0, HNRNPD, KHDRBS1, KHSRP, LARP4B, MSI2, RC3H1, TIA1, TIAL1, ZC3H12A, ZFP36, ZFP36L1, ZFP36L2
